Paper: PMC7297118
Source: Rummagene, which extracts columns of genes from supplementary tables. Genes are given as human symbols even where the study used another organism, and not in the table's order.

Column: supp_074807.120_Supplemental_Dataset_S1.xlsx-RSAF-Sample; supp_074807.120_Supplemental_Dataset_S1.xlsx-SCPHR-Sample
Caption: Supplemental Material
Genes (126): RPL13A, URB1, NHP2, RRP12, KRI1, PDCD11, RPL29, NOP10, LRP1, FCF1, RPL32, NOP58, RPL5, SLX9, SRFBP1, KRR1, ESF1, HEATR1, RPLP0, BMS1, RPL23A, RBM28, REXO4, EXOSC8, EMG1, RPS2, POP1, SCARF2, EXOSC5, POP4, NOP2, NOP9, NOP56, UTP11, MPHOSPH10, EBNA1BP2, POP7, RRP8, WDR36, RPF2, UTP23, DHX15, RIOK2, FAF1, EXOSC3, WDR12, RCL1, TSR1, RPH3AL, PWP1, RPL28, RPL3, MAK16, DDX52, MDN1, POP5, NIP7, RPL36A, RPF1, NSMCE3, RPL35A, RPL39, DDX47, RRP1, RPS13, RPL27A, GAR1, RPL38, NGDN, IMP4, NOB1, WDR43, NOP14, GTPBP4, RPL37A, MRTO4, UTP15, RPLP1, RPS20, FPR3, TBL3, DCLRE1A, RPS5, RRP9, RRP15, NOL6, RSL24D1, RPS12, UTP25, IMP3, RSL1D1, PWP2, UTP18, MBD5, AATF, WDR46, SOFU1, PUM3, PES1, HAS1, EXOSC7, DNTTIP2, UTP3, RPL18A, RPL30, RPL7A, EXOSC1, NOP16, PAK1IP1, PNO1, EXOSC6, EXOSC9, EXOSC10, DKC1, RPL10, RPS27A, UTP6, DIS3, RPS3, UTP4, EXOSC4, DHX16, RPS15, SNU13, GFM1, UTP20
